Paper: PMC10913532
Gene lists read by software from the paper's tables and supplementary files (Rummagene). Names were converted to human gene symbols, whatever the organism studied; row order is not kept.

Column: 12864_2024_10167_MOESM4_ESM.xlsx-Sheet_1-Table_S4_Differentially_expressed_genes_between_TGEV_infection_and_MOCK_groups
Genes (174): KCTD16, CCL20, SAMD11, CIDEC, NAGS, ARHGEF37, BTG2, SCNN1B, EFNA3, VAV3, ADORA2A, G0S2, ENC1, CIDEB, APLN, ELF3, EMILIN2, FIBCD1, PITPNC1, PTGES, CCL2, KDM3A, ZNF395, KCTD11, CSPG4, BHLHE40, NIM1K, PNRC1, RIMKLA, REEP1, SPP1, GLYATL2, OVOL1, TMEM171, PDZK1, TGM2, BNIP3, WNT7A, TMEM139, EFNA1, PIK3R1, SLC2A5, MPI, SPI1, SPRY1, CA12, ABHD18, FAM111A, IL11, IFIH1, KCNIP3, TMEM45A, KDM4B, ACSM2B, CD300LB, DBH, PPP1R3G, RND1, TRANK1, LAX1, QSOX1, LDHA, EGLN3, NDRG1, TG, PLCXD2, ERBB3, CD59, KDM5B, RSPO1, SLC12A5, SDCBP2, CHDH, ALDOC, MSRA, TMEM74B, PIP4P2, RORA, AGT, MXI1, ARID5A, INSIG2, ARHGEF19, ANK1, PLOD1, RIPK4, AK4, CDA, CDKN1C, PLOD2, NRAP, DHRS3, ANKRD37, IFIT1, CHST3, CITED4, IFI44L, SAMTOR, F3, ISM1, PCK1, SGPP2, GC, BEND5, SLC2A1, PFKFB3, LY75, SLC16A3, CCN2, GOLT1A, ADM, LRRN4CL, INHBE, HK2, RGS4, IFI6, PPP1R3B, PHLDA1, ADD2, CD82, ZNF292, DPPA4, STC2, ADRA2B, ID1, DEGS2, CRYBG3, MUC5B, DACT2, CCNG2, SNAPC1, SLC44A4, HILPDA, MKNK2, DDIT4, GPR68, EGR1, DNAH10, FAM13A, SMIM1, RBP2, PGF, ACKR3, ZNF382, SOX9, SH2B2, UNC80, PLK2, ANGPTL4, IL10RA, BAMBI, IL16, ERO1A, PPP1R3C, GABARAPL1, SECTM1, SCG5, RNF144B, SP110, SPAG4, SLC2A3, SEPTIN3, BNIP3L, APOA4, MOAP1, CASQ1, SMLR1, NTNG2, POLI, C3, GBP1, PRELID2, NFIL3, ATP8B3

Column: 12864_2024_10167_MOESM7_ESM.xlsx-Sheet_1-Unnamed_11
Genes (20): PCK1, ADORA2A, PIK3R1, HK2, C3, LDHA, MPI, SLC2A1, CIDEC, NAGS, SLC16A3, CDA, ALDOC, APLN, DHRS3, ADRA2B, AK4, MTX1, ADM, AGT
